Gene lists read by software from the paper's tables and supplementary files (Rummagene). Names were converted to human gene symbols, whatever the organism studied; row order is not kept.

Genes (1631): CHID1, CFI, SLC25A28, ZBTB11, DDX3X, RPS6KA3, MUTYH, TM2D3, ZWINT, TASP1, CREB1, CD58, SERPINF1, PYM1, MIER3, F13B, MGAT4B, REXO1, KLHL27, NAGPA, TMEM101, HHIPL2, CD82, ADGRA3, DNAJC7, ASH1L, EHBP1L1, MCCC1, FH, RAPGEF2, MDC1, EPM2AIP1, VMA22, ACBD6, PTGS2, RNF8, CHD1, LUC7L, ERAP2, DPP3, COX7B, SZT2, INO80E, RPL28, WFS1, CLPTM1, XYLT2, MAF1, GRHL1, B3GALNT2, ANKRD22, LMNTD2, TRAPPC13, ATG101, TTC27, ATG12, BAP1, PRDX4, NCOR2, MYL5, SYMPK, P4HA1, AGL, ATP10D, PSMA7, SPRYD7, GBA2, NFKBIZ, KIFC3, LMO4, ATF6B, RELCH, AGAP3, LRRC59, HPS5, POLD4, RAVER2, CD74, MIF4GD, SPCS3, GMPS, BRCA1, RPL5, PAXBP1, RGS12, STX7, CDCA2, PNKD, HIPK1, RC3H1, MRPL48, ADORA1, SETDB1, ULK1, LTAP1, CAMTA2, TMEM63B, AKT1S1, ABCA2, BAIAP3, POLE, TUT1, MRPS18B, IL11RA, FHOD1, NELFCD, SHROOM2, NANS, KCNN1, CA13, AP2M1, ABCA8, JMJD1C, TLE2, GINS1, IBTK, CUL7, LOX, SPG21, DELE1, LTBP3, TRAPPC8, SPATA33, ACIN1, PJA2, GTF2IRD1, MBNL2, MED15, F5, ITGB1, PRMT1, SEMA5A, SDR39U1, BFAR, THOC5, DUS3L, RNF40, SPDYC, UBE2S, HS2ST1, PARP1, HEATR1, SRSF2, DRG2, TRIM9, P2RX2, CDC42SE2, MDH1, TMEM39A, CC2D1A, THOP1, VARS1, ALG13, TYMP, FLNA, TUT4, NDOR1, EML3, ACSF3, LANCL2, TPD52, ABTB2, LSM12, GIGYF2, UQCC3, CRIP3, COL5A3, LIN9, PROSER1, CCHCR1, NIPSNAP2, GTF2I, RBP5, SHLD2, UBL7, SIK3, NCOA6, MED21, NPC1, KMT2D, AMY2B, TRIM28, CTTN, CHD3, PLB1, WBP4, RAD17, KRT15, TMEM65, BPTF, SUPT20H, SMARCAD1, ZDHHC16, CHMP5, CHRNA5, CDC42SE1, PDCD10, SCAF1, CD2AP, UTY, LMF2, ITGB1BP1, NOTCH3, NHSL3, SLC17A9, ALDH9A1, SLC35A1, SHISA4, HNRNPLL, CTNNB1, NPHP4, NEIL2, RABEP1, RUFY1, NACC2, ERICH1, EVC, ACACB, R3HDM4, FGD4, SPPL3, SNRPF, TDRD7, DLD, HDGFL2, ID3, EIF3H, PIGQ, EGLN2, VPS9D1, MAN1B1, COPS7B, KDM2B, KLHDC3, PTMA, MCM7, SPSB3, CAPN1, PTP4A2, NARS1, PITPNM3, SRSF6, IL3RA, IPO8, API5, CAPRIN1, PTPN13, EIF2B5, PARP4, ARID3A, PARP8, PHACTR2, CCDC9, DBF4, SLC33A2, ALG1, CENPK, BBX, SGK1, KANSL2, ATG13, CCM2, VPS51, TBL1XR1, KDM3B, FOXM1, NUP205, IRAK1, CABLES1, CHRFAM7A, PTPRD, PPIG, RECQL4, DOT1L, FAAH2, LENG8, SLC18A2, AKAP1, PGF, TIMMDC1, SEC31A, NEURL4, GIN1, VPS13A, RPUSD1, PTPN18, CMYA5, RAB3GAP2, SELENOO, CNOT12, GPATCH4, NDUFB5, CD109, SEC23A, SORBS3, PICK1, GGA2, PPP6R3, POMGNT1, CAMLG, CTNND1, POLQ, PDGFRA, EZH1, LRRC41, CACNG4, G6PD, ZNF513, KIAA0930, ETV3, RAI14, PRELID3B, MACROD2, NDST4, H2AZ2, NAIF1, MTREX, SSU72, DOLPP1, GPR132, PTK6, AP3B1, MAPK8, FLVCR1, GPAT4, SEMA6A, ITGA2, ABL1, AKT2, TRAFD1, SLC47A2, ZNF326, VIRMA, GRINA, DEF6, CIC, FAT1, MVB12A, UROS, POLR3E, SUPT5H, CNKSR3, PNN, ZNF558, ABCC2, CAD, SOCS1, POLR2G, DVL3, NOL12, PALD1, DLGAP1, KYNU, NLRX1, SH3PXD2A, ERF, IRAK2, FBXL19, STAT3, KIAA0319L, PAIP2, DENND6A, DNAJC21, SMCHD1, GEMIN8, EXOC1, NAP1L1, SEMA3C, TCERG1, EEF1A1, SNRPB2, WDR45B, DCUN1D1, RPA1, HNRNPA3, DIAPH1, KANK1, PDE3B, AZIN1, MAZ, PPP3CB, MYCBP2, PTTG1, PSME2, INTS10, MFSD12, NXT1, POLR1B, TIMM10B, COG4, CLPB, USP34, UBTF, NUP155, ELAC2, XPR1, EPS8, YIPF1, PER2, CWC27, SREBF2, KTN1, PPFIBP1, ZFYVE21, NFKBIA, CETN3, TYK2, KAZALD1, DDHD2, HTT, INTS6, RNF44, LRPPRC, CDH11, PHF20, PKNOX1, SLC33A1, CDK5RAP2, ARRDC3, DISP2, FARP1, CPAP, TUSC3, RINT1, HDAC2, ERLEC1, AURKAIP1, NPM1, CTDP1, MAP4K3, DDX31, NCEH1, YWHAH, IARS2, SMC5, KDM3A, CASP8, PARP10, EXOC7, AXIN1, TRPC4AP, FLNB, ARHGEF16, RBM27, PUS7, HERC6, KRTCAP3, GALNT7, TTC17, ZFC3H1, WDR59, ABCB8, GORASP2, SLC23A1, NDST1, DYNC2I1, FGFR1, HMGN4, BLVRA, GALM, UBA7, FHL1, RNF6, DFFA, FHOD3, MICALL1, ACAP2, QTGAL, EPB41, IFI44L, SNX11, PSME1, SAAL1, RPRD1B, ZNF341, PRR14, GABPB1, TAP2, SLC6A13, STAU1, LEF1, EHBP1, SMYD5, CILK1, LRIG1, UGT1A4, PXMP2, AQP5, CRAMP1, SAXO6, PDE9A, RPSA, ICAM3, FURIN, FASTKD2, CASZ1, MELTF, GPC3, KLF7, UNC13B, RNF123, PLRG1, BLNK, NDUFA9, FXR2, MARK4, TMEM222, COMMD7, MED13L, RIF1, CSNK1G1, PPARD, ZCCHC9, TBK1, DNAJB12, OBSL1, CCDC112, ERMARD, POM121, ZNF410, SPSB2, ITGAX, TPD52L2, ASCC3, MBD6, RPTOR, LRR1, KIF3C, UHMK1, ITGB4, CDKN1B, MAP4, INPP5D, DNMT1, OPLAH, CYBC1, GPBP1, UBE4A, VAC14, STX17, ALAS1, PDLIM5, ANXA1, DCTN1, MYO1C, TMEM150A, MAOB, CPT2, WDR43, UGT2A1, IWS1, KDM5B, TOLLIP, TSEN54, PTK2B, MCOLN1, GIGYF1, TBL2, TBC1D5, RIC8A, CD46, MLF2, TMEM38B, RPL23A, PPP4R3B, ZNF511, CDH1, UTRN, GYS1, NF1, IFT80, FANCA, RNF31, SH3BP1, NCKAP1, NDUFS1, HACE1, DDR1, RARRES1, NUDCD2, PHKG1, CTSF, TRAF4, OSMR, FRMD5, PHF14, CSGALNACT1, EEF2, KLF6, RPIA, FAR2, TXNDC12, LRIG3, KDM2A, FAF1, RCOR3, TTF2, PRKAB1, GTPBP10, CEACAM1, DCAF1, MACF1, C3, DIDO1, ARID4B, MCM3AP, ZFYVE26, SRSF11, SCAF4, CAPZA2, CSE1L, GPBP1L1, PTPRJ, NUP98, TMX3, NT5C, FGFR2, TRIM24, ATP13A3, REV1, ROR1, PPP2R2D, SMAD1, CS, BRMS1, PLPP3, RRBP1, SLC39A9, TENM2, CTBP1, SEPHS1, PTTG1IP, ACP2, DYNC1LI2, HOOK2, PSAT1, PCGF2, SLC44A5, BPNT1, EIF1AX, SMR3A, FIP1L1, TRMT2A, ACAD10, PMS2, ATRIP, ABCA7, MAGED1, VPS35, LSM14B, MAST2, CEP250, HID1, PTCH1, SCAMP3, CASP4, USP33, PARN, MYNN, ASL, GSTA2, BRD4, GOLGA7, AGA, QRICH1, MSH2, RAB4B, UBR4, SUSD4, FAM120A, CPNE1, LAMB2, SLC16A6, STAG1, TOP6BL, PTEN, TRUB2, CTDSP2, ARMCX2, PAX5, TNPO3, ANXA6, LIPG, ARSJ, CFAP97, PELP1, NUMA1, SATB1, PROS1, UBE2M, ATAD2, SLC4A11, MTURN, ENGASE, TRERF1, FBN1, ARHGAP11A, CCDC14, NDRG2, CAMK1D, PTK2, GMPPB, SMARCA2, TRPM7, SLC25A6, MCM8, HELZ2, CARD11, WDR74, TNFRSF10B, TSPAN10, PTPRZ1, SNRNP200, CBY1, NAGS, NMRK1, NAA16, UBE2F, TRAF3, NUCLEOLIN, CZIB, HMG20B, NUDC, PHB2, CNOT10, PKP2, REC8, ENPP5, BTBD8, SMG9, MRNIP, CFAP68, XYLT1, HSPG2, AGO4, MRTFA, CDS2, CCIN, USP11, TCHP, PEAK1, OGFR, AVL9, ACAP3, SVEP1, RAB6B, TRIP10, SRCIN1, C15orf61, PDCL3, ALDH18A1, MAP3K6, PIK3R1, UEVLD, CSK, SELENOW, EBNA1BP2, PPP2R5A, CTHRC1, HMOX2, FOXP1, SEC24C, NAA60, PAM, TRAPPC10, KDF1, FXYD6, GINM1, TFDP2, FHL3, KHDC4, MAP3K11, FASN, TSPAN1, COL27A1, RARS2, LRP8, ATAD3A, HSP90B1, MUC4, TMEM200A, LZTR1, GGA3, AFG3L2, PPP2R1B, DZIP3, FSAF1, ZSCAN21, ELMO2, HIPK2, COP1, PSRC1, ANAPC1, SEC14L1, MOB2, GMPR2, AHCTF1, TIMM13, AKIRIN2, RAB12, ZNF205, SUSD6, PNPLA6, AFDN, SLC25A16, CUL4B, ARNT, CDK12, ZCCHC17, DDX5, ARF5, PANK3, FBXO30, PARP9, KIF21A, RRAS2, LAMC1, BBS9, EGR1, AHCYL2, PRXL2A, ABCF2, SEC13, MAP2K4, FLG, CYLD, MAP3K4, PDLIM7, CDK5RAP1, ALKBH2, CTDSP1, TRRAP, NAA10, EIF1, SSH3, SLC25A38, MYL6, CACNA1F, FLCN, CEACAM5, SHC4, CTSO, SYNCRIP, MIEN1, NSUN4, MAP3K12, DYNC1H1, NAGLU, DOCK5, CAPN12, PLXNA1, MIER1, FDXR, GSE1, IKBKB, NOP9, PROM1, IVNS1ABP, FASTKD4, THG1L, GTF2F1, CTSH, MIS18BP1, COA8, IFRD2, PLA1A, PCM1, HDAC3, CTSD, TBX3, ANAPC2, ZFP91, RCOR2, MKRN2, TRIO, DOCK3, SMARCA4, VARS2, CTR9, SNTA1, U2SURP, PHF3, AHCY, ATG4C, GPR137, MANBA, LRCH3, DIS3L, ABCC3, BICRAL, TBC1D23, MICA, DRAM2, PIK3CD, ATIC, SGCB, BCOR, NIPBL, ATAD3C, QSOX1, POLD1, TATDN3, VCP, GLA, MORC2, CHFR, PDCD11, DYSF, ORC4, PIK3R2, PFAS, VBP1, VAV2, PITRM1, MED12, ATG2A, DDX23, SH2D2A, NPEPPS, HNRNPL, SH3KBP1, MCRS1, PTPN4, LITAF, GPRC5B, RCC2, ZFAND2B, OTUB2, KAT8, SPOP, INPPL1, TRIM2, ACSL5, TCF25, HSD17B4, VPS37C, ERCC2, ZNF148, IMMT, ISCA1, HDAC6, ARID1A, PPM1A, TLK2, HUS1, CDC37, ZBTB7A, HNRNPUL2, HIP1, CASK, SEMA3F, PRKD1, LSM14A, AHNAK2, PDE4A, SGSH, CNIH1, CCDC47, EP300, ADIPOR2, SPDYE1, RNF38, CENPE, FBXO38, PLXNB1, ADAP1, MKNK2, LMCD1, PTPRK, TMEM63A, CDK13, BIRC6, PPP6R2, OTUD6B, ZDHHC6, DCAF11, UBQLN4, DESI1, TSC2, GATA2, GNAI1, ZNF236, DIP2C, KRIT1, STRN4, TRIM63, ARHGEF10, SMG7, ABLIM2, FRK, NPAS3, CRLF3, IFI27, SAFB2, SETD5, CHORDC1, PER3, ZBTB26, ACCS, MAP3K1, UVRAG, SH2B2, PLXNB3, PRC1, FBN2, ARSD, DICER1, EMC7, TMEM179B, EXOC3, CNOT3, SCCPDH, SHC1, TACC3, CYP4X1, CHEK2, RPL13A, TDRD5, UBAP2L, EIF2D, RTCA, TMEM107, TBC1D13, ASS1, POLR3G, VPS13D, THUMPD2, RRP12, PYGB, SERPINB4, RALGAPA1, HPN, DBH, LAMA5, DARS1, GBF1, GDI1, CSDE1, RMP64, RABIF, PLCXD1, MRPL21, ATG4B, KIAA1217, STX6, CHD8, PRCP, B4GALNT1, MORC3, CEP70, IFT74, MCM3, NELFE, TGM2, CISD2, ECHS1, JAK2, OR2F1, UBE2T, SHB, NSUN5, NEU1, PRB2, TRIP12, TNIP1, NONO, KMT2E, TBC1D10A, RNF213, CDPF1, MSL3, PPP1R21, KATNBL1, CYP39A1, KRT20, TP53, RCCD1, AMZ2, AMDHD2, BCAS3, RNMT, IMPDH2, THRA, DAB1, RAI1, ASB1, RRM2B, LAS1L, MORF4L1, BRPF1, PHKG2, RGL2, BLTP1, ERCC5, ACSM3, PFKP, UBA2, CUL4A, STAMBP, MRPL38, COL4A1, KLRC3, PPAT, RBM5, COPB2, TONSL, EDC4, PLA2G4F, STIM1, UBE3B, AGFG1, FBH1, LRCH4, YIPF6, CWC25, SLC2A4RG, FOXA1, H2AC25, GLB1L2, EPHA2, SLC39A1, SETD2, DNM2, PIK3C2A, GCNT4, ATRX, FAM50A, CERCAM, NDUFAF5, NCKAP5L, NLGN2, BAZ2A, RAB2B, PNISR, COPS7A, UFD1, CYP7B1, CHD7, THRAP3, UBE2A, FOXK2, KAT6A, ZNF711, TBC1D8, ABHD11, KAZN, KDM4B, KMT2C, RARS1, RDH11, NAV2, MOV10, ARAP1, STRAP, BEND7, PIK3C2B, TRMT1, IGF2R, SBNO2, ABI1, ECD, RAD51C, OGFOD2, SRRM2, NDUFB7, LMF1, SGTA, COL7A1, ACADM, NOTCH1, NDUFA6, CRELD2, NSMAF, PIKFYVE, ESYT2, GPI, BET1, EXOSC6, DPP9, PHF6, ARID2, RAD1, TMEM106C, DMAC2, ARL4A, TRAM2, BLTP2, RRM1, BCKDK, NELFB, MTA2, MAP2K7, RAB38, PABPC1L, ZNF276, PLPBP, PHC3, PROM2, DST, CHSY1, RPP21, KANSL3, DDX46, SMARCC2, PTPN2, NLE1, ERBB2, DALRD3, PCED1A, SPAG5, KLK14, LRRK1, PPFIA1, HADH, HP1BP3, FUBP3, LMNA, TRMT61B, PLXNA3, SH3TC1, GNL1, RBFOX2, PITPNA, MYRF, JMJD8, EPHB4, MTUS1, TASOR, RNF25, PHGDH, PPP1R13B, PRRC2B, KIF2C, ZSWIM4, AHI1, FANCD2, CTNNAL1, CDK8, ANKIB1, ATP13A1, FBXW2, NSUN6, NFRKB, ITPR3, USP25, SSR4, PLXNB2, PKHD1, LONP2, MLLT10, CAPZA1, RO60, NPRL3, ALG12, CARS2, SEZ6L2, POU2F1, REPS1, EDC3, EMP2, TNFRSF19, PNPT1, MTSS2, HPS4, PSMB8, RARA, ESF1, IDS, TJP2, FBXO44, CDK5, ADAM28, NPIPB4, KMT5C, COG6, CDC42BPG, SLC44A1, DIP2A, FKBP4, EWSR1, ARHGEF1, PLD2, LAP3, FAM234A, CNKSR1, GGT1, DNAJC10, CHAF1A, NR2C1, SULF2, REG1A, RAB18, PITX3, KREMEN1, ZZZ3, OGFOD1, CEP192, BTG3, EIF2AK1, PLK2, YIPF2, KDM5C, ALDOC, EGFL8, UBE3A, ATG16L1, POLR2K, FBXL4, DNAH14, ZCCHC14, ATP6V0A1, UBE3D, LARS1, NOP16, SKIC2, CNPY2, DMTN, KLK11, ANO7, MYH9, EEIG1, ACOX3, TMEM176A, SIL1, RIPK2, RBM10, TMEM171, SEMA4G, PHLDB1, ATF7IP, SMARCE1, PLXND1, THNSL2, KDM6B, ATP5MC2, R3HDM2, TRPM4, SLC30A6, LARP7, GPX4, HSPA4, TBC1D1, NADK, SMAD4, MYO18A, NNT, SELENOS, TTC3, SCYL2, AKAP8L, RHBDF1, VPS28, DDB2, FADS3, UBQLN1, GOSR1, FNBP4, METTL22, VPS8, SAMHD1, ATXN2L, PNPLA2, HERC1, DNAJC3, LEPR, RAB24, TCF7L2, PIGC, FOCAD, HIRA, RBM39, MORC1, SELENOH, AAAS, ITSN2, VTI1B, FAM3D, TAMM41, GFAP, OTUD5, KRABD3, DDA1, ZNF317, RBM8A, MYLK, MGST2, MAN2A2, BTAF1, TFAM, UQCC1, STK11, NUCB1, MAOA, SATB2, MIER2, ZFAND4, RANBP1, CBLL1, GDAP1, NLRP2, PRKDC, LAMB1, DYNC2I2, LARP1, SESTD1, CPE, NUP133, SUPT7L, AKR1A1, RFNG, COA4, KCNK6, PLEC, COL12A1, IDH1, MED23, GATA3, GAS7, BAK1, TOMM22, ACE, PIAS4, ORM1, PDS5A, CDKN2A, B4GALT3, MSH3, STRBP, KRT76, SYNGR1, EIF2B1, ATP7B, PARP6, RB1, STK38L, COQ8A, CCDC6, TPX2, CLCN2, MAP3K7, ATP6V0A4, PTMS, EIF3B, PHPT1, MOCS2, HERC2, STAT2, SCYL1, LHPP, CHD4, BICDL1, HSPA1L, CCDC66, PWP1, CAPN3, RPS29, APOBEC3F, MUC17, RPF2, MRPS11, SMURF2, SRA1, CDC6, PRKCD, ROCK2, IFNGR1, ANAPC5, TBC1D24, MKS1, SCPEP1, NAB2, KDM6A, MKKS, USP9X, FTSJ3, WDFY1, PHACTR4, ZBTB40, DSP, HECA, GOLGA4, LRP1, DIP2B, SRI, FANCI, TLCD3A, RUVBL2, ASTN2, ROBO1, SUPT6H, CARMIL1, TAF15, TMEM230, MLEC, WASHC3, RABGGTB, CLUH, TRAF7, FCHSD1, ABCC10, PIDD1, TNPO1, MBP, C2CD5, COL6A2, NEO1, DHX38, ACY1, CCAR1, PTP4A3, GALNT1, HSPH1, HERC4, PSME4, SPTAN1, PITPNM1, STK26, SMOC1, SRRM1, WDFY3, PITX2, ATG2B, ABHD2, MAK16, WASHC2C, HNF1A, IPO4, TWF1, STAG2, HIBADH, SRPK1, KLHL1, PRRC2C, NSMCE4A, NCOR1, GNA11, TSACC, IFT88, IFI16, RPL11, PPP2R5E, TRAM1, FLOT1, PSMG2, DROSHA, ACTN4, SLC30A8, WTAP, LETM1, ZNF18, PPM1G, BRAT1, PDIA3, ELOC, IGFL3, SPINT2, ZNF761, BRD3, DLG1, ATG5, SESN3, ATPAF1, EMC3, BCORL1, ZNF623, UNK, RRM2, JMJD6, UCKL1, BRD7, MRS2, NAP1L4, THAP12, SPRED2, LMO7, KMT2B, TNKS, ATP6V1E1, SOAT1, TNFAIP1, ZNF438, ZNHIT6, GOLGA5, IPO5, CIAPIN1, TNFAIP3, MUS81, HRAS, EXOC5, ARHGEF2, SPRING1, MUC19, RIPOR1, SPAG7, KANK2, OPA1, ARPC1B, NFYB, ALDH16A1, OTUD7B, ARAF, CUL3, THADA, PRSS1, RNF43, PLD3, GTF2B, MRPS5, ASPSCR1, RTN3, ASMTL, SNX14, TMC6, FCRLA, NBEAL2, AFF1, EIPR1, ETNK1, NIBAN2, SMARCB1, UBC, EFCAB14, WWC3, GPS2, PLEKHO1, YY1AP1, ARFGEF1, H3-3B, TACO1, CAPN7, CREBBP
Column: NIHMS958979-supplement-2.xlsx-All_Calls-GeneName
Caption: MiSplice processing revealed 2,056 mutations (**Table S1**)

Genes (1580): SLC44A1, RINT1, GTF2F1, DVL3, EEIG1, AHCY, ZNHIT6, SH2D2A, PARN, NIPSNAP2, SBNO2, ARHGEF1, DYNC2I2, EDC4, SMG7, COL5A3, NONO, RPP21, DICER1, RUVBL2, FGD4, BCOR, ATAD2, PLXNB2, TMEM63B, ESYT2, SGSH, TBC1D10A, TJP2, PSMA7, ADORA1, BET1, GOSR1, MFSD12, PLD3, PJA2, GRINA, ETV3, CEP192, DPP3, OGFR, WDR45B, TLK2, LIPG, YWHAH, FADS3, DPP9, API5, SHLD2, BCAS3, NOTCH1, MLF2, PLB1, LSM12, PSAT1, ABCC2, IFI27, DYSF, ORC4, AGAP3, PTK6, EXOC7, SPRING1, EPHA2, ACTN4, ATP6V0A4, USP34, CCM2, SESN3, ATF7IP, CHD7, GPBP1L1, TCF25, GORASP2, COPS7A, SLC35A1, PTP4A2, PER2, GPC3, RAB6B, PDCL3, RBM8A, LRCH4, LRIG1, HS2ST1, BLTP2, TRAF7, UVRAG, ARL4A, ZNF205, FOCAD, FDXR, MAGED1, HPS4, CDC42SE1, SUPT20H, TPD52, RCCD1, DFFA, BAIAP3, ARID4B, EIPR1, R3HDM4, RNF8, LMCD1, HERC4, FAT1, ATP5MC2, CREB1, PABPC1L, ATG12, UQCC3, DAB1, NUP98, GMPS, PYGB, FGFR1, KLRC3, SPATA33, SSH3, ATP13A3, NAGPA, DST, PRC1, HSPH1, DNAJC3, NEO1, SPG21, SMCHD1, TRAM2, SZT2, FBXO44, HMOX2, TACO1, PTGS2, BRPF1, CNKSR3, CARS2, LARP7, COL27A1, TMEM150A, SMAD4, ENPP5, ARHGAP11A, PLEKHO1, SUPT7L, KAT6A, CWC27, ARFGEF1, PLEC, AFG3L2, LONP2, PTPRJ, NFKBIZ, ALG12, DMTN, MAP3K11, FBXW2, NOTCH3, PTK2B, MCCC1, MACF1, HIRA, NSUN5, SMURF2, SAFB2, ZFC3H1, SEPHS1, PALD1, MRNIP, IL3RA, MRPL38, TMEM63A, PSMG2, AKR1A1, POLQ, NPHP4, KMT2B, PRMT1, PFAS, CASZ1, MLLT10, HPN, SNX14, THAP12, SEC14L1, RAD17, ATP6V1E1, ARNT, CERCAM, TONSL, PAM, ATP10D, EHBP1L1, SRA1, FCRLA, CTNNAL1, SLC47A2, CSGALNACT1, PIK3R1, MOCS2, ATPAF1, UCKL1, BLTP1, GATA2, CNIH1, CUL4B, CFAP68, PPP3CB, GALM, PITPNA, ASCC3, SETD2, CCDC14, ALG13, PITPNM1, ACSL5, SEMA6A, TWF1, VPS8, RNF40, VIRMA, ITPR3, UBR4, FAAH2, SPDYC, FGFR2, SRSF11, HERC6, COMMD7, LRRK1, TBC1D24, DIDO1, CNOT3, RALGAPA1, SHC4, TMEM106C, LARS1, GTF2I, TMEM171, PIK3C2B, PICK1, GPBP1, DDB2, BFAR, R3HDM2, AQP5, CIAPIN1, LAMC1, TRIM24, XPR1, INTS10, CDK5RAP1, XYLT1, LMO7, SLC23A1, TYMP, CHRFAM7A, SAAL1, MDC1, NPIPB4, STK38L, FH, ITGB4, H3-3B, TRPM4, GPAT4, MTURN, NBEAL2, PPP2R5E, SPTAN1, EIF3B, ZCCHC9, GPS2, CNKSR1, UROS, TRMT61B, CEP250, TRERF1, MYCBP2, FARP1, C3, CHORDC1, BTG3, PLA1A, FASTKD2, TTC3, SCAMP3, POLR1B, PTPN18, IGF2R, AKAP8L, ATG13, RAI1, PPM1G, ERLEC1, SLC17A9, TDRD5, POM121, B4GALT3, NANS, PDE3B, PKP2, ELMO2, CYP39A1, ABCC10, NSMAF, SPINT2, EIF2B5, RBM5, MAOB, KDM6A, CLUH, MACROD2, PPM1A, CLPB, TSPAN1, CAMTA2, RPL5, NAP1L4, TASOR, MORC3, TMEM38B, NDUFB7, PNKD, SCYL2, ACSM3, HSPG2, ARRDC3, HNRNPUL2, IL11RA, LANCL2, NDUFS1, NPC1, MANBA, TTF2, ID3, ROBO1, TCERG1, PPIG, POU2F1, FHL1, BLNK, ABCA7, TMEM39A, RNMT, MIS18BP1, ZSWIM4, PLPBP, HIPK1, PRR14, TMEM107, CCAR1, TRAM1, GALNT7, COG4, THRA, KCNN1, SAXO6, SMARCE1, DLG1, EGFL8, RPTOR, RPS6KA3, TUT4, ZNF623, CHD8, GPATCH4, CTSD, NELFCD, ACCS, BCORL1, ARSD, CC2D1A, BBX, IPO5, MAP4K3, WASHC2C, IDH1, TACC3, TRRAP, SEMA3C, FLNA, ACBD6, STK11, NXT1, DIP2B, VPS13A, LRPPRC, MRPS5, EMC3, ZFAND2B, NUMA1, SKIC2, LZTR1, KTN1, PPP2R1B, RNF38, SH3KBP1, FAR2, KMT2D, NAGS, HIPK2, TRIM28, ANKIB1, HACE1, KAZALD1, KLHDC3, SOAT1, LETM1, MICA, SCAF1, GEMIN8, PTPRZ1, UGT2A1, ADAM28, CREBBP, SDR39U1, NIPBL, STX17, POLR2K, TMC6, TFAM, EGR1, ABCC3, RO60, RB1, PHF20, MYH9, CPE, MAN1B1, SPPL3, SELENOH, DALRD3, USP9X, TP53, TBL1XR1, ABCA8, DZIP3, DNMT1, MCRS1, NELFE, DBF4, ARHGEF10, NUDC, SRCIN1, ATAD3C, TPD52L2, TMEM101, GTPBP10, SH3PXD2A, RBFOX2, NAA16, DEF6, BICRAL, TMEM179B, FURIN, CWC25, RTCA, CEP70, CTBP1, CENPK, THOP1, AP2M1, AKIRIN2, TUSC3, WDR74, DROSHA, BRAT1, CDC42BPG, NDUFA9, CENPE, FOXA1, PLXND1, PIGQ, HSP90B1, SEC13, ABTB2, UBTF, SPSB2, MAP2K4, BPNT1, TENM2, VCP, CS, NDST4, SRPK1, PIDD1, KIAA1217, PHF14, EPM2AIP1, ATP6V0A1, CHD3, TRAFD1, JMJD8, CDPF1, SLC16A6, PELP1, MVB12A, TRMT2A, CHFR, KDM3A, ARPC1B, NPRL3, BIRC6, AMY2B, UBC, IFRD2, AP3B1, ANKRD22, GFAP, RIPK2, CHMP5, CCDC9, SETD5, ULK1, SIK3, GINS1, HNF1A, MICALL1, PNPLA6, CACNG4, SLC44A5, MBD6, COG6, RBM27, ASTN2, KLK14, FOXM1, UBE2S, TRIM9, RC3H1, LMNTD2, SMARCB1, CFAP97, LRCH3, ARMCX2, NDOR1, COPS7B, EDC3, BAK1, UBA2, RBM39, ERICH1, CAPZA2, RAD51C, PTP4A3, PHPT1, IVNS1ABP, UBE3A, MUS81, EIF3H, AHCTF1, GGT1, RELCH, KMT2C, ZNF18, KMT5C, KAT8, ACP2, PIGC, TMEM230, MDH1, PRKCD, MLEC, HELZ2, SHISA4, HID1, CDCA2, RAB12, SMARCA2, RARA, SHB, MTREX, FLOT1, NFKBIA, RNF25, NDUFAF5, TMEM200A, DESI1, NUCB1, LRIG3, AAAS, FLG, RAB2B, SYNGR1, EIF1AX, DYNC1LI2, EZH1, DLD, RBP5, PARP1, ELAC2, SRRM2, RCOR2, CSDE1, PPP4R3B, PPFIA1, SIL1, SMARCAD1, APOBEC3F, SMR3A, AKAP1, PTMS, ELOC, NSUN6, MIER3, PITRM1, PHACTR2, SESTD1, CAPN1, SLC33A2, KDM5B, ERBB2, EPHB4, GDI1, MED15, ZNF148, REXO1, ACAD10, PPARD, MAN2A2, IPO8, RPF2, SEMA5A, HTT, ANAPC5, ECHS1, CDC6, MCM3AP, LAS1L, SPAG5, LUC7L, ASL, TNKS, CDH1, CAPN7, GLA, COQ8A, FBXL4, GPR132, CTDP1, SPAG7, VMA22, HMG20B, STAU1, USP11, PITPNM3, HERC2, WWC3, NCKAP5L, ANXA1, STK26, IFT74, SRSF6, MTA2, CISD2, TRUB2, ROCK2, CCHCR1, KDF1, MED13L, KATNBL1, ITGB1BP1, MIER1, PHACTR4, FBN1, BRD7, ZNF761, ATAD3A, FOXK2, P4HA1, TRPC4AP, ACIN1, MRPL21, TIMM10B, PROM2, NAP1L1, IFNGR1, EWSR1, SMYD5, TLE2, HIP1, ATG5, FXR2, ITGA2, CHRNA5, POLR3E, GIGYF1, THRAP3, PRCP, ZNF511, EFCAB14, TFDP2, STAG2, ECD, MAP3K6, NACC2, HADH, SNRPF, PTPN2, PNPLA2, ALDH9A1, MRTFA, NUCLEOLIN, EPB41, PLXNA1, FNBP4, B4GALNT1, GCNT4, RAB3GAP2, LARP1, SMC5, NEU1, LOX, SEC24C, RPRD1B, OPA1, NIBAN2, FAF1, MYRF, AKT2, NR2C1, ALKBH2, ABHD11, OPLAH, PTTG1, PANK3, OTUB2, DDX3X, ABHD2, FANCI, SMG9, HNRNPLL, F13B, RRM1, PDE4A, FOXP1, DIS3L, THNSL2, TASP1, WFS1, ACAP2, CTNNB1, KAZN, RRM2B, LAMA5, ALDOC, PDCD11, NSUN4, ZBTB7A, CDK12, SRRM1, OGFOD2, TXNDC12, GGA3, CD2AP, GTF2B, FXYD6, GLB1L2, TRAF3, DNAJC7, HDAC2, GPI, NDUFB5, BEND7, PRXL2A, MKKS, PSME2, LAMB2, ZCCHC14, MKS1, GNAI1, SLC4A11, EIF2D, AFDN, NCOR2, POLD1, ADIPOR2, KDM6B, LRRC59, SCAF4, SH3BP1, NAA60, RAB18, FAM120A, NSMCE4A, FBXO30, SSU72, IMMT, ZNF438, TCHP, NAB2, TMEM65, ZSCAN21, PCED1A, TYK2, CHAF1A, MRPS18B, TBL2, OTUD5, BRD4, NAV2, ENGASE, GNA11, VARS2, HDAC6, UBAP2L, ETNK1, GMPR2, CAPRIN1, PKNOX1, ATG4C, DELE1, TMEM222, CYLD, PDIA3, AVL9, AHI1, RNF31, IFT80, DDX31, VPS35, MCOLN1, RABGGTB, ZFAND4, HP1BP3, CUL4A, EXOC5, CBLL1, VPS51, PEAK1, PTTG1IP, RRP12, OSMR, PPP1R21, TRIM2, KLF7, MYNN, TMX3, NAIF1, PMS2, KLHL27, AMDHD2, BLVRA, CD46, RRBP1, MED21, MSL3, GIGYF2, UQCC1, DSP, KANK2, DDX23, MAPK8, BBS9, SLC30A6, MAOA, PLCXD1, CACNA1F, NDUFA6, UBQLN4, SULF2, ALAS1, ANAPC2, MBNL2, USP33, GMPPB, NLGN2, SELENOW, RIC8A, PLD2, LSM14A, TGM2, PAX5, ABCF2, PDGFRA, EEF1A1, ATF6B, PHC3, YY1AP1, SLC25A16, HOOK2, JAK2, UFD1, MAP2K7, GIN1, GBA2, NOP16, DUS3L, DHX38, DLGAP1, HRAS, PITX2, FBXL19, SYNCRIP, TBC1D8, HERC1, PTPRD, MIF4GD, CAD, CDK5, LMNA, EIF2AK1, ATP13A1, FASTKD4, ATRIP, FCHSD1, SRI, NLRP2, LSM14B, G6PD, TRIP10, UTY, LTBP3, PPP6R2, RPIA, RAI14, SAMHD1, STRBP, WDR43, ASMTL, AFF1, IFI44L, DENND6A, RPS29, CTNND1, LTAP1, SETDB1, FAM50A, DDA1, NUP155, RCOR3, KRIT1, ZFYVE21, AHCYL2, KYNU, STAMBP, YIPF2, PHKG1, SEMA3F, AGA, DRG2, PYM1, PARP9, REG1A, MAP3K7, NFYB, TAMM41, PRELID3B, WDFY1, PGF, GDAP1, TPX2, GNL1, TSACC, FHOD1, CTSO, KDM4B, ATIC, CZIB, SPRED2, PDLIM7, LRRC41, ABCA2, CARD11, GOLGA5, MYO1C, ZNF513, PCM1, BAP1, ADAP1, EML3, ARAF, TNFRSF19, ARAP1, ERCC2, SNRNP200, CAMLG, CBY1, CSNK1G1, ATG2A, SCPEP1, DYNC2I1, CETN3, HSPA1L, EXOC3, FIP1L1, CNOT12, EHBP1, RARS1, INTS6, RRAS2, PHF3, UHMK1, LEF1, ZCCHC17, CUL7, BPTF, SGTA, CHD1, COA4, FRMD5, IGFL3, RAD1, FBXO38, DCAF1, ASH1L, SERPINB4, MGAT4B, CDKN1B, TNFAIP1, ACAP3, EMP2, KRABD3, WASHC3, LAP3, CAPN12, ISCA1, CDK13, RNF44, PFKP, CTDSP1, SUPT6H, VBP1, FTSJ3, MAF1, GSE1, TBX3, KRT15, YIPF6, GPX4, COL7A1, PDE9A, ZBTB40, OTUD6B, GALNT1, DCTN1, ABCB8, CAMK1D, PARP10, KIFC3, PPAT, PHGDH, TSPAN10, CYP4X1, RHBDF1, H2AZ2, CASK, NT5C, CRELD2, HHIPL2, VARS1, PROS1, POLD4, MKRN2, CAPN3, PDS5A, P2RX2, SEC23A, PTEN, NAGLU, BICDL1, MAK16, CTHRC1, REPS1, KRTCAP3, B3GALNT2, DIP2A, PTPN13, AGL, GABPB1, THUMPD2, MTSS2, PNISR, CTSH, IMPDH2, ERCC5, TNFRSF10B, KLHL1, KIAA0930, DOCK5, DNAJB12, FAM3D, YIPF1, MRPL48, ATG16L1, PARP8, PUS7, UBA7, DOLPP1, PRDX4, SGCB, PDCD10, AURKAIP1, VPS13D, NUDCD2, RBM10, MED12, SORBS3, PLA2G4F, ZNF341, TNFAIP3, ASPSCR1, CTDSP2, THG1L, VPS37C, SMAD1, AGO4, RDH11, UBE2A, VPS9D1, DRAM2, SCYL1, FRK, RTN3, AKT1S1, CSK, FBN2, CTSF, GYS1, STX7, ARHGEF16, DDR1, REV1, KANSL3, NMRK1, ACE, SEC31A, NELFB, NARS1, IKBKB, MYLK, IFT88, PLXNA3, OBSL1, CPNE1, SYMPK, MUC19, ARHGEF2, WDFY3, RAVER2, VTI1B, ADGRA3, RCC2, COX7B, ACACB, TUT1, UNK, AGFG1, NPM1, TRAF4, EGLN2, COL4A1, JMJD1C, PPP1R13B, FUBP3, LRP1, TRIO, RRM2, SUSD6, SLC39A9, UTRN, CASP8, DYNC1H1, PSME1, LRP8, INO80E, TRAPPC13, PIKFYVE, DNM2, SHROOM2, IRAK1, TOP6BL, CDK5RAP2, DOT1L, ZNF317, KIF3C, QTGAL, RAB38, SSR4, EEF2, SHC1, SEMA4G, ARID1A, PARP4, TOLLIP, PCGF2, CILK1, ATG2B, MRS2, HSPA4, ATXN2L, SLC39A1, ICAM3, ACSF3, NUP133, LMF2, TBC1D23, RPUSD1, EBNA1BP2, RPL23A, ZNF236, ARID3A, FAM234A, ALG1, PIAS4, LENG8, ANAPC1, ATP7B, IWS1, STX6, SLC25A38, SLC6A13, BRD3, KRT76, UBE4A, SLC18A2, MCM7, SOCS1, SELENOS, ABLIM2, COPB2, CTTN, PRKDC, MYL5, ABL1, UBE2F, PARP6, MED23, UBQLN1, SH3TC1, C2CD5, NDRG2, BCKDK, KANK1, MCM8, FLCN, NDST1, MBP, COL6A2, OGFOD1, UBE3B, PTPN4, SLC33A1, SPSB3, WDR59, PPP2R2D, INPP5D, NPEPPS, QRICH1, CDH11, KLF6, DARS1, THOC5, PTPRK, ZDHHC16, LEPR, BRCA1, GPRC5B, RIPOR1, NCOR1, SELENOO, VAV2, MRPS11, UBE2M, CCDC47, PDLIM5, HSD17B4, KREMEN1, DCUN1D1, HPS5, LAMB1, CIC, SNTA1, AZIN1, CD74, ACY1, TBK1, POLE, MAP3K12, CNPY2, PRKD1, RNF6, FSAF1, TNIP1, GTF2IRD1, TMEM176A, LMO4, RPA1, EP300, MELTF, MORF4L1, TTC17, UNC13B, CDC37, POLR2G, CD58, MTUS1, MORC1, TOMM22, RGS12, RPSA, CFI, DDX5, TBC1D5, UBL7, WTAP, NF1, EIF2B1, KMT2E, SLC2A4RG, MORC2, SGK1, CDC42SE2, MIEN1, CLCN2, PIK3C2A, UBE3D, STAG1, NEURL4, CDS2, HDAC3, CD109, ANO7, NNT, SMARCA4, SVEP1, SEZ6L2, RFNG, KIF2C, SMOC1, IDS, U2SURP, RAB24, RNF213, FLNB, BRMS1, ERF, PLK2, KHDC4, GSTA2, MAP3K4, STIM1, PRKAB1, PPP2R5A, CUL3, RPL13A, MGST2, SRSF2, H2AC25, PRRC2C, KIAA0319L, ESF1, ZNF276, KANSL2, FKBP4, EVC, RNF43, PAXBP1, RABEP1, SNRPB2, HDGFL2, MAP3K1, PAIP2, SPCS3, PROM1, ZZZ3, CRIP3, CTR9, CRLF3, ZWINT, MIER2, POMGNT1, CHID1, GRHL1, CHEK2, HMGN4, GINM1, ZNF410, STRAP, ZNF326, SPDYE1, FANCD2, CRAMP1, KCNK6, PROSER1, MAST2, STRN4, ZDHHC6, CCDC112, PIK3CD, GPR137, PWP1, IARS2, RNF123, IBTK, SNX11, CDKN2A, DCAF11, PLPP3, MAP4, EPS8, PPP6R3, FLVCR1, OTUD7B, KLK11, SMARCC2, DIP2C, KDM2A, FBH1, WBP4, NPAS3, FHOD3, TBC1D13, TBC1D1, HNRNPA3, TTC27, GATA3, TSC2, ORM1, TRIM63, POLR3G, CYP7B1, NEIL2, PXMP2, PSME4, RANBP1, EXOC1, ANXA6, PLRG1, SREBF2, UBE2T, HUS1, GGA2, RPL28, KDM2B, TRAPPC10, THADA, EMC7, DDX46, ROR1, ATG101, QSOX1, ZNF558, RABIF, TM2D3, XYLT2, CAPZA1, INPPL1, STAT3, UEVLD, ALDH16A1, CASP4, CABLES1, CDK8, ZFP91, CYBC1, LMF1, FHL3, ACADM, RAB4B, CHD4, PSMB8, PRRC2B, NOP9, MARK4, RIF1, CHSY1, RAPGEF2, GOLGA7, ERMARD, SUPT5H, TRAPPC8, SUSD4, CCDC6, TRPM7, CSE1L, DNAH14, PITX3, TIMMDC1, HNRNPL, ASB1, CLPTM1, ZNF711, ARSJ, NCKAP1, SATB1, CMYA5, RUFY1, PHF6, ALDH18A1, REC8, ASS1, PNN, EXOSC6, PNPT1, NAA10, PHB2, CEACAM1, VAC14, DNAJC10, NLE1, TLCD3A, PHLDB1, ATG4B, FASN, RGL2, CD82, PTMA, ABI1, USP25, DNAJC21, ZBTB26, AXIN1, SLC30A8, TRIP12, NUP205, TNPO1, KIF21A, DDHD2, SPOP, ATRX, BAZ2A, STAT2, GBF1, SCCPDH, MOV10, COP1, RECQL4, MSH3, SH2B2, NOL12, NLRX1, HEATR1, NADK, KDM5C, MYO18A, PLXNB3, TNPO3, TSEN54, PSRC1, SPRYD7, DOCK3, PLXNB1, KRT20, GAS7, ARF5, PTK2, PHKG2, PPFIBP1, SERPINF1, RARS2, IFI16, COA8, VPS28, CPAP, TRMT1, ZFYVE26, PTCH1, MAZ, MKNK2, PIK3R2, PER3, BTAF1, AMZ2, ARID2, IPO4, KDM3B, TDRD7, HIBADH, NCOA6, CNOT10, SATB2, CCDC66, EIF1, GOLGA4, LIN9, ITGB1, DISP2
Column: NIHMS958979-supplement-2.xlsx-Passed_Manual_Review-GeneName; NIHMS958979-supplement-2.xlsx-Passed_Manual_Review-GeneName_1
Caption: MiSplice processing revealed 2,056 mutations (**Table S1**)

Paper: PMC6055527 (part 1 of 2)
